Source: Rummagene, which extracts columns of genes from supplementary tables. Genes are given as human symbols even where the study used another organism, and not in the table's order.

Genes (5): ASPN, BMP8B, FRZB, MATN3, NOBOX
Column: sensors-16-00391.nxml--Unnamed_0
Caption: the study was assessed for validity (from Table 4, Table 5, Table 6 and **Table 7**)  Rotated component matrix of eWOMOS1OS2OS3OG1OG2OG3OP1OP2OP3

Paper: PMC4813966
